Paper: PMC8547080
Source: Rummagene, which extracts columns of genes from supplementary tables. Genes are given as human symbols even where the study used another organism, and not in the table's order.

Column: 12864_2021_8084_MOESM1_ESM.xlsx-Table_S3-Table_S3_Lists_of_cryptorchidism_spermatogenesis_and_different_sperm_function-related_genes
Caption: PGLS analysis based on the 5333 one-to-one orthologs in 30 representative mammalian genomes identified **4**  Additional file 1: Table S1. Thirty representative mammals in the present study and their testicular positions. Table S2. The information of 5333 genes. Table S3. Lists of cryptorchidism, spermatogenesis and different sperm function-related genes. Table S4. Genes evolved associated with different testicular positions (p-value.all < 0.05). Table S5. Genes evolved associated with different testicular positions (p-value.max < 0.05). Table S6. GO enrichment of 180 testicular position-associated genes with Metascape. Table S7. KEGG disease enrichment of 180 testicular position-associated genes with KOBAS. Table S8. GO enrichment of 654 testicular position-associated genes with metascape. Table S9. KEGG enrichment of 654 testicular position-associated genes with metascape. Table S10. UDT mammal-specific amino acid substitutions. Table S11. PSGs in ascrotal mammals. Table S12. KEGG and reactome pathway enrichment of 71 PSGs in ascrotal mammals
Genes (482): ABCB11, ABHD2, ABL1, ACE, ACP3, ACP5, ACRBP, ACSBG2, ACVR2A, ADCY10, ADCY3, ADCYAP1R1, ADIPOQ, ADM, ADRB3, AFG2A, AFTPH, AGT, AHR, AHSG, AKAP3, ALAD, ALDH1A3, ALKBH5, AMBP, AMER1, ANXA1, AP1G1, AP3B2, APAF1, APC, APOD, APOE, APP, AQP1, AQP4, ARHGAP32, ARL6, ARMC2, ARSB, ASH1L, ASZ1, ATE1, AXL, AZIN2, B4GALNT1, B4GALT1, BACE1, BAG3, BBS2, BCAP31, BCHE, BCL11A, BCL2, BCL2L11, BCL6, BDNF, BIN3, BLVRB, BMAL1, BMP4, BMP5, BOLL, BRCA1, BRD2, BTBD18, C5, CA4, CABYR, CACUL1, CADM1, CALD1, CALR3, CAPG, CASP8, CASP9, CAT, CATSPER1, CAV1, CAVIN1, CBL, CC2D2A, CCDC87, CCL22, CCT5, CCT8, CD274, CD2AP, CD44, CD9, CDC6, CDH13, CDKN1A, CDKN3, CELF2, CEP68, CFAP206, CFAP251, CFAP54, CFAP69, CFAP97D1, CFLAR, CGA, CHRM3, CIMAP1A, CLCN2, CLDN11, CLOCK, CNR1, CNTD1, COCH, COL14A1, COL1A2, COL2A1, COLEC10, COQ9, CP, CPEB1, CRAT, CRKL, CRTAP, CSF3, CST6, CTLA4, CTNNB1, CTSS, CX3CL1, CXCR4, CYP26B1, CYP27B1, DAGLB, DAZL, DEDD, DES, DGAT1, DHX36, DKKL1, DLST, DNAAF11, DNAH1, DNAI1, DOCK1, DPP4, DRC5, DRD1, DSTYK, DUSP6, EDN1, EDNRA, EFCAB9, EGF, EGFR, EIF3A, EIF4EBP1, EIF5A2, ELL3, ENPP2, EP300, ERBB2, ERCC3, ERCC6, F5, FAT1, FCGRT, FGF10, FGFR1, FHL3, FKBP6, FLI1, FLT1, FMR1, FN1, FNDC3A, FOS, FOXA3, FOXJ1, FRMD4B, FYN, GABBR1, GFRA1, GGNBP2, GGT5, GHR, GJB3, GLI3, GNRHR, GOLGA3, GORASP2, GREB1L, GREM1, GRN, GRP, GSK3B, HBEGF, HDAC9, HERC4, HERPUD2, HEXA, HGF, HMOX2, HNF4A, HOXA1, HOXA11, HOXA2, HOXA3, HOXA6, HOXD10, HPN, HSD17B4, HSPA4, HSPG2, HTR3A, HYAL3, IBSP, IDE, IDH2, IFNG, IFT20, IFT27, IFTAP, IGF1, IGF1R, IGFBP1, IGFBP5, IKBKB, IKZF1, IL10, IL10RB, IL17RD, IL2RA, IL6ST, INHA, INPP5B, INTS13, ITGA1, ITGA5, ITGA8, ITGB1, ITK, ITM2B, JAG1, JMJD1C, KATNAL1, KCNV1, KDM2B, KDM5A, KHDRBS1, KISS1, KIT, KMT2A, LAMP2, LARP7, LIMK2, LIPE, LMNA, LMOD1, LYN, LYVE1, M1AP, MAEL, MAP2K1, MAS1, MCMBP, MECP2, MEGF8, MERTK, MET, METTL14, MKS1, MLH1, MLH3, MLXIPL, MMP13, MMP2, MMP8, MPP7, MSR1, MSX1, MTHFR, MTM1, MTOR, MYBL1, MYC, MYF6, MYO6, NCAM1, NDC1, NF2, NFE2L2, NFKB1, NFKBIA, NME5, NOG, NOS1, NOS3, NOTCH2, NPPA, NPPC, NPY, NR1D2, NR2C2, NR3C1, NR5A1, NRP1, NSD1, NUDCD1, NUP107, ODF1, OLFM1, ORC6, OVOL1, PAFAH1B1, PAPOLG, PARP11, PATZ1, PAX2, PAX6, PDE5A, PEX13, PIK3C2A, PIK3CG, PIK3R4, PIWIL2, PLA2G4A, PLA2G6, PLAU, PLAUR, PLCG1, PLEKHA1, PLTP, PMFBP1, PMM2, POLR3A, POU4F2, PPARG, PREP, PRKAR2A, PRKCA, PRLR, PRNP, PROC, PROSER2, PSAT1, PSEN1, PSEN2, PTCH1, PTGS2, PTHLH, PTPN22, PTX3, PUS10, PXN, QSER1, RAB11FIP2, RAB23, RAB3GAP2, RAD51C, RAF1, RAI14, RALBP1, RARS1, RB1, REC8, RGN, RGS10, RIT1, RND2, RNF216, ROBO2, ROPN1L, ROS1, RSPO2, RXFP1, RXFP2, RYR1, SALL1, SAMD12, SCG5, SDCCAG8, SEC24C, SELENOP, SELP, SEPTIN12, SERPINE1, SERPINF2, SETBP1, SGPL1, SHC1, SHCBP1L, SIRT1, SKIL, SLC10A1, SLC17A5, SLC1A4, SLC26A3, SLC26A8, SLC2A4, SLC9A4, SLC9C1, SLCO2A1, SLMAP, SMAD4, SMC3, SNAP25, SORBS1, SPA17, SPAG8, SPATA16, SPATA19, SPATA24, SPATA46, SPATA6, SPINT2, SPO11, SPOCK1, SPP1, SST, SSTR1, SSTR2, SSTR3, ST14, STAT1, STAT3, STX2, SUN5, SUSD2, SYK, SYT6, TACR2, TAF2, TBATA, TBL2, TCP11L1, TDRD9, TEKT2, TEKT3, TESK1, TESMIN, TFRC, TGFA, TGFB3, TGFBR1, TGFBR3, TGM1, THBD, THBS4, TLN1, TMEM74, TMF1, TNFRSF11B, TNFSF10, TNFSF11, TNK2, TRHR, TRIM36, TRPC1, TRPS1, TRPV1, TSPAN8, TSSK3, TTC12, TTC21A, TTLL1, TTLL9, UBR1, UBR2, UGP2, UPF2, UTP23, VCL, VDR, VIPAS39, VPS54, VTN, WDPCP, WDR33, WDR48, WIPF1, WNT4, XPO1, XRN2, ZNF541

Column: 12864_2021_8084_MOESM1_ESM.xlsx-Table_S7-Unnamed_7
Genes (34): ACADS, ADRB3, ALG2, ASS1, AXIN2, BRCA1, CAT, CBL, DOCK2, EOGT, EPB42, ERCC3, EXPH5, FANCC, ICOS, IL12B, IRAK2, KIF14, LIPA, NFU1, NOP56, NR4A2, NSD1, PDZD7, PIGO, PLAGL1, SIN3A, SLC10A2, SMARCA4, STX16, TARS2, TBX19, UTP4, WDR73

Column: 12864_2021_8084_MOESM1_ESM.xlsx-Table_S10-Table_S10_UDT_mammal-specific_amino_acid_substitutions
Genes (589): AASDH, ABCA1, ABCB11, ABCB8, ABCC8, ABI3BP, ABL1, ACE2, ACIN1, ACSL5, ADAMTS14, ADAT2, ADCK2, ADGRA1, ADGRF5, ADGRG6, ADGRV1, AFF2, AFF3, AFG2A, AGBL5, AGFG2, AHCTF1, AHR, AK9, AKAP12, AKAP13, AKNAD1, ALG1, ALPK1, AMER1, AMPD2, ANAPC5, ANGEL2, ANKRD12, ANKRD44, ANKZF1, ANO3, ARFIP1, ARHGAP30, ARHGAP32, ARHGAP39, ARHGEF15, ARHGEF16, ARHGEF40, ARIH2, ASAP2, ASCC2, ASH1L, ASXL2, ATAD2, ATL3, ATP6V0D2, ATRIP, ATXN1L, ATXN7L2, B3GLCT, BAZ1A, BAZ2A, BBS4, BBX, BCHE, BCL6, BEST2, BLVRA, BMP2K, BOD1L1, BRD1, BRS3, BSN, BTAF1, BTBD18, C10orf71, C16orf96, C19orf44, C1QTNF1, C2CD2, C2CD3, C2CD5, C6orf89, CACNA2D1, CAD, CAPRIN2, CARMIL2, CATSPER1, CC2D2A, CCAR1, CCDC175, CCDC18, CCDC180, CCDC50, CCDC68, CCDC87, CCNO, CCP110, CD2AP, CD40LG, CDC16, CDC25B, CDC42BPB, CDCA2, CDH17, CDON, CDR2L, CEP126, CEP162, CEP85, CEP95, CFAP70, CHERP, CHST3, CINP, CLK1, CLMN, CNNM1, CNST, COIL, COL10A1, COMMD3, CP, CRABP2, CRAT, CRB2, CREB3, CRYBG3, CRYL1, CSF3R, CSRNP1, CST7, CTC1, CTTNBP2, CWC25, CYP46A1, CYP7A1, DAO, DCLK3, DCSTAMP, DDR1, DDRGK1, DEDD2, DELE1, DENND2B, DGKD, DHX58, DHX9, DIAPH1, DKK3, DLG5, DMP1, DMRT2, DMRTA1, DMRTC2, DMXL1, DNAAF2, DNAH1, DNAJC6, DNMBP, DPH6, DSG3, DTX4, DUOXA2, ECI1, EEF2K, EFCAB11, EFCAB14, EHBP1L1, EIF3A, EIF4G1, ELF1, ELP3, EMILIN1, EML4, ENO4, ENPP2, EP300, ERAL1, ERCC6, ERF, ERMN, ESYT2, EVL, EXPH5, F12, FAM135B, FAM13C, FAM149B1, FAM193A, FAM227A, FAM234B, FAN1, FANCA, FBXO15, FCAMR, FCHSD1, FCMR, FEN1, FER1L5, FER1L6, FGD6, FILIP1L, FLT1, FNDC3B, FNIP1, FOXJ1, FOXN3, FRMD7, FUZ, FYB2, FYCO1, FZD6, GASK1A, GCC1, GEMIN5, GFI1, GGT5, GHR, GHRHR, GJD4, GLB1L, GLP2R, GORASP2, GPC2, GPCPD1, GPNMB, GPR22, GPRIN1, GPRIN3, GRHL3, GSG1, GTF3C1, GTF3C2, GTSE1, GYG1, HACL2, HAL, HCFC1, HEATR9, HECTD4, HECW2, HHIP, HIRA, HIVEP1, HMOX2, HPS5, HR, HSPG2, ICE1, ICOS, IFIH1, IFNGR2, IL1R2, IPPK, IQCB1, ITFG2, ITGA2, ITGAE, ITIH3, ITPRID2, JAML, JMJD1C, JTB, KANK1, KANK4, KATNIP, KDM1B, KEL, KHDRBS1, KIAA0513, KIDINS220, KIF14, KIF1B, KIF20B, KIF21B, KLHL41, KMT2A, KMT2C, KRABD3, KY, LACC1, LAMA4, LAMB1, LAMB2, LAS1L, LCP2, LDLRAP1, LLGL1, LRP10, LRPPRC, LRRC74A, LRRFIP2, LYST, LZTS1, LZTS2, MACC1, MAML1, MAN2A1, MANSC1, MAP1B, MAP3K6, MAP6, MARF1, MARK2, MARVELD2, MATN3, MATN4, MDC1, ME2, MECP2, MED13L, MED15, MEI1, MELK, MET, MICAL1, MIDEAS, MLH3, MLXIPL, MMUT, MOS, MOSPD2, MPI, MRM3, MTCL1, MTM1, MTNAP1, MUL1, MYO18B, MYO1G, MYSM1, MYT1L, NAPEPLD, NAXD, NBN, NCAN, NCAPD2, NCAPD3, NCAPG2, NCKAP5L, NCOA1, NEB, NEDD9, NEU2, NFE2L2, NLRC3, NLRC5, NMD3, NOL8, NOL9, NOP58, NOTCH2, NPAT, NPFFR2, NPR3, NR1H3, NUDCD1, NUFIP1, NUP155, NUP188, NVL, NWD1, OCSTAMP, OGN, OMD, OPN4, OSBPL7, OSR2, OTOG, P3H1, PARS2, PASK, PC, PCARE, PCDH12, PDCD2L, PDE1A, PDP1, PEAR1, PES1, PHF3, PHKA1, PHLDB1, PHRF1, PHYKPL, PIGS, PIGW, PIH1D2, PIK3C2A, PLAUR, PLEKHD1, PLEKHM2, PLEKHM3, PLXNA4, PMEL, PMFBP1, PNISR, PNPLA1, PNPLA8, POC5, POLR1B, POLR1G, POSTN, PPL, PPM1M, PPP1R15B, PPP2R3A, PPP6R3, PPRC1, PRDM2, PRLR, PROC, PRR15, PRUNE2, PSME4, PTK2B, PTPN13, PTPRZ1, QPCT, QSER1, RAD17, RAD50, RAD52, RAD54B, RAPGEF5, RASA2, RBM20, RECQL5, REN, REV3L, RFT1, RFWD3, RGS17, RHAG, RICTOR, RIPOR2, RMP64, RNASEL, RNF144B, RNF145, ROS1, RPAP1, RPN2, RSPH9, RUNDC1, SACS, SALL4, SAMD3, SAMD7, SARS2, SCIN, SCNN1A, SDC3, SDCCAG8, SEC31B, SEMA3G, SEMA6A, SENP7, SETBP1, SFI1, SFSWAP, SH3BP5, SH3D19, SHC1, SIGLEC1, SIRT4, SLAMF8, SLC10A2, SLC1A6, SLC26A7, SLC26A9, SLC38A11, SLC4A10, SLC4A5, SLC60A1, SLF1, SLF2, SLITRK6, SMARCD2, SMPD1, SNAP29, SORBS2, SOX11, SPAG8, SPATA22, SPEN, SPG11, SPG7, SPHKAP, SPMIP3, SPTBN2, SREBF1, SSH3, ST6GAL2, STAC, STAT2, STAT4, STAT6, STK31, STMND1, SUOX, SUSD2, SYDE2, SYNE2, SYNRG, TAF1C, TBC1D2, TBC1D32, TBC1D8B, TBC1D9B, TBL2, TCAP, TCOF1, TCTN1, TDP1, TELO2, TET2, TFRC, TGFBRAP1, THNSL1, TIAM1, TIE1, TIMM44, TJP2, TLR9, TMC2, TMEM94, TMIGD1, TNFSF10, TOM1, TOP3B, TOX2, TP53BP2, TPCN1, TPP2, TRIM42, TRIP12, TRMT6, TRMT61A, TRPV3, TTC22, TTC23, TTC5, TTLL7, TUFT1, TUT4, UBE4B, UBXN11, UBXN8, UGT8, UMPS, UNC45A, URB1, URGCP, USP20, USP37, USP54, USPL1, UTRN, VAT1, VCAN, VPS13D, VPS37C, VRK1, WDHD1, WDR93, WRN, XIRP2, XRCC4, ZBTB40, ZDHHC14, ZEB1, ZFHX3, ZFYVE26, ZGRF1, ZMIZ2, ZNF106, ZNF292, ZNF367, ZNF407, ZNF48, ZNF518B, ZNF521, ZNF536, ZNF638, ZNF644, ZNF831, ZRANB3, ZSWIM8, ZW10, ZWILCH

Column: 12864_2021_8084_MOESM1_ESM.xlsx-Table_S11-Table_S11_PSGs_in_ascrotal_mammals
Genes (71): ACLY, ATG5, ATL2, BAZ1A, BCL11A, BMP4, BRD8, CARMIL2, CCDC175, CD3D, CDC27, CDK12, CDK17, CFAP95, CLEC16A, CLK3, CYSLTR2, DHDDS, DLX6, EFCAB11, FGFR1, FLNB, FSCB, HSD17B2, HTR4, IDE, KCNH2, KCNIP1, KIF21B, KRIT1, LAMP2, LAS1L, MAPK8IP1, MBNL1, MBNL2, MDC1, MECOM, MED13L, MEIS2, MITF, NAA15, NCAM2, NHSL3, P4HA1, PARP9, PAX2, PCCA, PDE4B, PDE7B, PHF2, PODXL, POU4F2, PRSS53, RBFOX1, RNF128, ROBO1, RUNX1T1, SDCCAG8, SETDB1, SH3BP1, SLC4A10, SNCG, STMN4, STX2, TCF7L2, TMED8, TMIGD1, UNC79, YTHDF3, ZNF451, ZNF740
